Paper: PMC11574086
Source: Rummagene, which extracts columns of genes from supplementary tables. Genes are given as human symbols even where the study used another organism, and not in the table's order.

Column: Table1.xlsx-Supplementary_Table_03-Table_S3_The_candidate_pleiotropic_genes_identified_between_MAGMA_and_ones_annotated_by_CPASSOC
Genes (195): OR5V1, IP6K2, PGBD1, SNRPD2, GIPR, NEGR1, CRB1, COA8, OR11A1, TCTA, BTN3A1, TRIM27, H2BC15, ZKSCAN8, TUBB1, NCOA5, OR12D3, RBMS1, CD40, PRKAR2A, ZSCAN31, QARS1, SHISA9, RNF123, AREL1, MAD1L1, DLST, MST1, HFE, OR2J1, MARK3, OR2J2, NRXN3, RAB3B, TYR, AMT, ELAVL4, TCF4, PRSS16, INKA1, IL18RAP, HSPH1, NICN1, GPX6, PRIM1, TMEM161B, ZSCAN23, H2AC7, OR2J3, APEH, USP19, GAPVD1, OSBPL9, SLC17A2, SLC17A3, TRIM38, RBFOX1, BTN1A1, TMEM108, DRD2, ATP5F1B, CTTNBP2, NACA, LRFN5, CELSR3, CDHR4, SLC25A20, RHOA, NCKIPSD, HSPA5, CAMKV, OR2B3, RSRC1, IMPDH2, BTN3A3, TTC12, EPHB2, ZNF391, AUTS2, C3orf62, ZSCAN16, HMGN4, H2BC12, BTN3A2, DCC, ZNF311, DYNLT5, ASTN2, ACTL8, IP6K1, SHOX2, ABT1, ACVRL1, FTO, CKB, OLFM4, ZKSCAN4, CACNB2, ZFYVE21, BSN, BTN2A2, ZKSCAN3, ACVR1B, H1-5, BAZ2A, H4C11, DAG1, RPS6KL1, TAMALIN, SLC9A4, SLC12A5, TRMT61A, BTN2A1, H2AC11, CIMIP7, NOX4, COP1, SLC9A2, ZNF165, CELF4, PCLO, OR14J1, ATP5F1E, KLF7, OR10C1, B3GLCT, H1-1, IL18R1, MLF1, H3C4, OR2B6, ZNF184, FHIT, H2BC4, FCF1, BAG5, SCAND3, AMN, ZNF831, RAB27B, ANKK1, OR2W1, ERBB4, OR2B2, AGBL4, H2BC13, PTGES3, MSANTD1, SGIP1, QRICH1, YLPM1, H2AC6, DENND1B, ZNF322, GPX1, NKAPL, USP4, HTT, NRDC, TRAF3, XRCC3, H2BC5, ZSCAN12, QPCTL, SLC17A4, ITGB6, SORCS3, MAS1L, ARIH2, UBA7, GPX5, MSRA, ZSCAN9, SCGN, H1-2, LSAMP, KLC1, KLHDC8B, H2BC11, H3C12, PROX2, ZCCHC7, LAMB2, AMIGO3, TRAIP, PAX5, H2AC13, GRM5, TMEM106B, PRELID3B, IHO1, POM121L2, SLC17A1, GMPPB, CCDC71

Column: Table1.xlsx-Supplementary_Table_03-Unnamed_1; Table1.xlsx-Supplementary_Table_03-Unnamed_24
Genes (215): DRD2, ACVRL1, ACVR1B, CTTNBP2, INKA1, ELAVL4, HSPH1, OR2W1, ZNF165, ZKSCAN8, C3orf62, H2AC11, ZNF831, TMEM108, BTN1A1, DLST, OSBPL9, KLC1, SLC17A2, ZCCHC7, TYR, MAS1L, CDHR4, MST1, TAMALIN, DENND1B, MARK3, MLF1, H2BC17, TTC12, BTN3A2, NRXN3, SHISA9, UBA7, ERBB4, OR2B2, PGBD1, IL18RAP, BSN, PRELID3B, H2BC11, BTN2A2, RBMS1, CIMIP7, TUBB1, TRAIP, BTN3A1, H1-5, IMPDH2, H1-2, SORCS3, H2AC13, ARIH2, ATP5F1B, ZKSCAN4, NEGR1, H4C1, ABT1, SCAND3, AMN, GMPPB, BAZ2A, RAB3B, LAMB2, FHIT, H2BC5, H2AC6, MSANTD1, H3C3, NKAPL, BAG5, AREL1, CKB, CCDC71, APEH, ZNF311, H3C11, H2BC3, NCOA5, ANKK1, H4C12, NACA, SLC12A5, ZSCAN16, GAPVD1, SLC17A3, NCKIPSD, PRIM1, GRM5, H4C11, GPX5, ITGB6, ZSCAN12, RSRC1, ZFYVE21, H3C8, RPS6KL1, YLPM1, OR5V1, OR11A1, OR2B6, GIPR, DAG1, H2BC12, ASTN2, PCLO, RNF123, COA8, OR2J3, CELSR3, H2AC12, QPCTL, H2BC15, ZNF322, H3C4, OR10C1, H3C2, PRKAR2A, H2BC13, TRMT61A, TRIM27, ATP5F1E, AMT, TRAF3, EPHB2, FTO, USP19, OR2B3, KLF7, ZNF391, SLC17A4, MSRA, OR2J1, RHOA, ZSCAN31, ZSCAN9, DCC, CAMKV, GPX6, SHOX2, QRICH1, H4C4, TMEM106B, AUTS2, SNRPD2, MAD1L1, NOX4, SGIP1, H2BC14, SLC9A2, H2AC4, ZNF184, ZSCAN23, KLHDC8B, H4C2, DYNLT5, TCTA, NRDC, H2AC15, AGBL4, HFE, POM121L2, BTN2A1, XRCC3, HSPA5, SLC17A1, IL18R1, H2AC17, CELF4, LRFN5, RAB27B, SCGN, PRSS16, NICN1, LSAMP, AMIGO3, PROX2, ACTL8, BTN3A3, RBFOX1, H4C5, H2AC14, GPX1, OR2J2, H3C12, H2AC16, B3GLCT, H3C1, ZKSCAN3, CD40, CRB1, CACNB2, SLC25A20, H2AC7, IP6K2, HTT, HMGN4, TRIM38, COP1, H1-1, IP6K1, FCF1, USP4, TCF4, H4C9, OLFM4, OR12D3, OR14J1, PTGES3, H4C13, IHO1, PAX5, TMEM161B, SLC9A4, H3C10

Column: Table1.xlsx-Supplementary_Table_03-Unnamed_8
Genes (216): TRAF3, UBA7, RBMS1, OR14J1, PRELID3B, SLC12A5, ACVR1B, PROX2, MAD1L1, COA8, OR2B6, CRB1, H2AC12, SLC9A2, HFE, H4C9, HTT, DRD2, H4C1, DCC, H1-1, BSN, QRICH1, RAB3B, TMEM108, PRKAR2A, CTTNBP2, H3C4, PGBD1, PRSS16, AUTS2, H4C2, MAS1L, POM121L2, NCKIPSD, GPX1, IMPDH2, IHO1, GMPPB, USP19, NKAPL, NACA, FCF1, ITGB6, PTGES3, TMEM106B, H1-2, H2BC3, TAMALIN, OR2B3, ZNF165, LSAMP, KLF7, H2AC16, IL18RAP, OR10C1, H3C12, TMEM161B, LRFN5, AMT, KLC1, TCTA, ERBB4, TCF4, MLF1, TUBB1, H2BC15, SLC17A1, TRAIP, OR2J1, BAZ2A, BTN2A2, H2AC7, H2AC11, ZSCAN31, H2BC11, ATP5F1B, SHISA9, AGBL4, H4C13, SNRPD2, LAMB2, H1-5, SHOX2, ZSCAN12, ZSCAN16, OR5V1, NOX4, H3C3, MST1, SCGN, PAX5, GRM5, H2AC4, H4C4, ZKSCAN8, CELSR3, BTN3A3, H2BC5, AMN, BTN3A1, ACVRL1, USP4, ZKSCAN3, DENND1B, RAB27B, QPCTL, NCOA5, PRIM1, ASTN2, CACNB2, RNF123, ZSCAN9, OR2J2, SLC25A20, MARK3, YLPM1, DAG1, H3C10, IP6K2, CCDC71, NICN1, OR12D3, IL18R1, FTO, H3C11, ELAVL4, XRCC3, SCAND3, APEH, H2BC14, SLC17A3, OR2B2, PCLO, HMGN4, FNDC3A, ACTL8, CIMIP7, NRXN3, OR2W1, CD40, H3C8, GPX6, RPS6KL1, H4C12, TYR, ZFYVE21, SLC9A4, GAPVD1, OR2J3, SLC17A4, EPHB2, H3C1, SGIP1, H4C11, ZNF391, OSBPL9, ATP5F1E, ZNF322, SLC17A2, OR11A1, BAG5, DYNLT5, CAMKV, OLFM4, ABT1, ZSCAN23, HSPH1, KLHDC8B, MSANTD1, H2BC12, H2AC15, RHOA, BTN1A1, ZCCHC7, NRDC, IP6K1, DLST, H2AC17, INKA1, BTN3A2, BTN2A1, ARIH2, ZKSCAN4, RSRC1, CKB, NEGR1, CELF4, ZNF311, H2AC13, AMIGO3, H3C2, GPX5, FHIT, COP1, H4C5, B3GLCT, SORCS3, HSPA5, RBFOX1, TRIM38, ANKK1, H2BC13, ZNF831, TTC12, GIPR, ZNF184, C3orf62, H2BC17, CDHR4, TRIM27, H2AC14, MSRA, TRMT61A, AREL1, H2AC6

Column: Table1.xlsx-Supplementary_Table_04-Table_S4_The_significant_candidate_pleiotropic_genes_identified_between_MAGMA_and_ones_annotated_by_CPASSOC
Genes (134): HTT, APEH, ABT1, NEGR1, PROX2, AMN, RSRC1, RAB3B, YLPM1, SORCS3, FTO, C3orf62, LSAMP, ACTL8, LRFN5, H3C12, CIMIP7, ZSCAN9, ZSCAN31, MSANTD1, MAD1L1, ZNF184, ATP5F1B, AMIGO3, BTN3A3, DCC, CTTNBP2, NRDC, DENND1B, MSRA, TMEM161B, SNRPD2, GPX5, GRM5, GIPR, RBMS1, QPCTL, ITGB6, NCOA5, COA8, TRAIP, AUTS2, AREL1, H2AC11, H2BC5, NOX4, H1-5, HSPH1, PCLO, KLC1, DYNLT5, KLHDC8B, BTN1A1, H1-1, H4C11, ZSCAN12, ASTN2, BTN3A2, ELAVL4, DLST, BSN, H2BC12, OR2B2, H2BC4, TRMT61A, UBA7, RAB27B, TRAF3, SHISA9, ACVR1B, PGBD1, XRCC3, CACNB2, RBFOX1, CCDC71, H2AC6, ZKSCAN8, H2BC15, H2BC11, IHO1, SGIP1, CDHR4, TCTA, NRXN3, RNF123, ZNF165, INKA1, OR2J1, TYR, ZSCAN16, TRIM27, OR12D3, COP1, KLF7, DRD2, SLC17A3, NKAPL, FCF1, MARK3, NICN1, HMGN4, BAZ2A, H2BC13, B3GLCT, GAPVD1, PRSS16, FHIT, TMEM106B, PAX5, ZKSCAN4, GMPPB, BTN2A1, EPHB2, H2AC13, BAG5, ZNF322, NACA, RPS6KL1, IP6K1, CD40, RHOA, CELF4, ANKK1, ERBB4, AMT, ZKSCAN3, CKB, TTC12, PTGES3, TCF4, POM121L2, HFE, ZCCHC7, PRIM1

Column: Table1.xlsx-Supplementary_Table_04-Unnamed_1; Table1.xlsx-Supplementary_Table_04-Unnamed_24
Genes (146): GPX5, RPS6KL1, DCC, NACA, H2BC12, UBA7, POM121L2, SGIP1, GMPPB, H4C9, H4C13, IHO1, DRD2, ZSCAN31, YLPM1, TRMT61A, OR2B2, RSRC1, NOX4, C3orf62, TRAIP, RHOA, PROX2, HFE, APEH, FCF1, CELF4, NRXN3, PAX5, FHIT, PTGES3, HMGN4, RBFOX1, MAD1L1, TYR, CTTNBP2, ANKK1, INKA1, SLC17A3, ZKSCAN8, H3C11, PRSS16, RBMS1, TMEM106B, ZKSCAN3, ACVR1B, RAB27B, CCDC71, AREL1, H2BC3, ZNF165, KLHDC8B, LRFN5, ITGB6, ZSCAN9, H2BC17, DYNLT5, H2BC5, KLF7, ATP5F1B, MSANTD1, ZSCAN12, ASTN2, AMN, H2BC13, SORCS3, CIMIP7, TCTA, TRIM27, ZCCHC7, RNF123, ZKSCAN4, GRM5, AMIGO3, TTC12, ZNF322, QPCTL, HTT, NEGR1, ERBB4, EPHB2, KLC1, H2BC14, COA8, ZNF184, MSRA, TMEM161B, GIPR, LSAMP, COP1, H2AC6, AUTS2, H2AC4, NCOA5, XRCC3, H2AC13, GAPVD1, H3C12, ZSCAN16, ELAVL4, TCF4, PRIM1, H2AC16, ACTL8, H1-1, NICN1, H3C10, IP6K1, BTN1A1, CACNB2, DENND1B, H4C12, CDHR4, FTO, CD40, H2AC15, DLST, BAZ2A, BTN2A1, BAG5, OR12D3, BTN3A3, H4C11, MARK3, H2BC15, SNRPD2, RAB3B, HSPH1, TRAF3, NKAPL, PCLO, H2AC14, CKB, NRDC, H2AC11, SHISA9, H2BC11, BSN, ABT1, H1-5, AMT, PGBD1, B3GLCT, BTN3A2, OR2J1, H2AC17

Column: Table1.xlsx-Supplementary_Table_04-Unnamed_8
Genes (147): NICN1, TCTA, COP1, DCC, CACNB2, SLC17A3, AUTS2, TMEM161B, AMN, LRFN5, UBA7, CIMIP7, TYR, AMT, MSRA, RBMS1, POM121L2, PRSS16, TCF4, GAPVD1, CDHR4, H4C11, SNRPD2, SHISA9, FCF1, GRM5, RPS6KL1, SGIP1, PGBD1, PROX2, BTN3A3, BTN1A1, H2BC15, H2AC13, AREL1, BTN3A2, APEH, H3C10, TRIM27, TRAF3, MAD1L1, ZSCAN12, ACTL8, LSAMP, XRCC3, CELF4, H2AC15, B3GLCT, H2BC5, NRDC, ATP5F1B, PCLO, ZSCAN31, FTO, ZKSCAN8, BAZ2A, RAB3B, H2BC17, H2BC14, TTC12, HSPH1, GPX5, H2AC14, GIPR, TRAIP, TMEM106B, KLF7, DYNLT5, IHO1, FHIT, NCOA5, AMIGO3, H1-1, H2BC13, H2AC17, BAG5, H4C12, NACA, KLC1, ZSCAN9, PRIM1, NRXN3, CD40, SORCS3, NEGR1, H2BC11, PAX5, RAB27B, FNDC3A, BTN2A1, H4C13, IP6K1, RSRC1, YLPM1, NKAPL, RHOA, ERBB4, H2BC12, CTTNBP2, H1-5, H3C12, ZNF184, ACVR1B, KLHDC8B, COA8, H2AC4, H2AC16, ABT1, H2BC3, RNF123, INKA1, DENND1B, H4C9, HTT, OR12D3, HFE, NOX4, H2AC11, BSN, ANKK1, ITGB6, OR2J1, MARK3, C3orf62, ZNF322, DLST, PTGES3, ZNF165, TRMT61A, ZCCHC7, EPHB2, H3C11, CCDC71, DRD2, ZSCAN16, ZKSCAN4, GMPPB, ASTN2, HMGN4, ZKSCAN3, ELAVL4, H2AC6, OR2B2, CKB, RBFOX1, QPCTL, MSANTD1
